Paper: PMC3140193
Gene lists read by software from the paper's tables and supplementary files (Rummagene). Names were converted to human gene symbols, whatever the organism studied; row order is not kept.

Column: CDI2011-513210.nxml--Epitope_preproinsulin
Genes (5): G6PC2, GAD1, GFAP, IAPP, PTPRN
